Gene lists read by software from the paper's tables and supplementary files (Rummagene). Names were converted to human gene symbols, whatever the organism studied; row order is not kept.

Genes (19): CNN2, SAMSN1, RPS20, IFI44L, IFIT1, SAT1, CCL4, S100A8, RPS6, IFIH1, LY6E, RPS23, LTB, FCN1, RPLP2, MT-CO1, TOP2A, RPS13, FTH1
Column: 41591_2020_799_MOESM3_ESM.xlsx-Supplementary_Table_4_P4-Unnamed_15
Caption: known lineage markers and previously published datasets (Extended Data Fig. 1e,f and Supplementary Table **3**)  Supplementary Tables 3–10

Genes (18): TNFAIP6, RPL31, IFITM2, RPL35A, FCGR3B, S100A11, CLEC12A, RSAD2, RPS18, MT-ATP6, S100A8, CX3CR1, PCNA, RPL14, RPS16, IFI44L, LYZ, RPS27A
Column: 41591_2020_799_MOESM3_ESM.xlsx-Supplementary_Table_4_P4-Unnamed_16
Caption: known lineage markers and previously published datasets (Extended Data Fig. 1e,f and Supplementary Table **3**)  Supplementary Tables 3–10

Genes (15): TIPARP, APOBEC3A, OASL, H2AC14, RPL13A, RPL35A, ISG20, MYL12A, IFI27, RPL27, ID2, IFI44L, RPL31, S100A9, RPS12
Column: 41591_2020_799_MOESM3_ESM.xlsx-Supplementary_Table_4_P4-Unnamed_17
Caption: known lineage markers and previously published datasets (Extended Data Fig. 1e,f and Supplementary Table **3**)  Supplementary Tables 3–10

Genes (15): MNDA, RPS13, RPS11, RPLP0, CXCL3, EEF1A1, SLC2A6, RPL31, ANXA2, NT5C3A, KLRC2, FCER1G, H1-5, RPLP2, HOPX
Column: 41591_2020_799_MOESM3_ESM.xlsx-Supplementary_Table_4_P4-Unnamed_18
Caption: known lineage markers and previously published datasets (Extended Data Fig. 1e,f and Supplementary Table **3**)  Supplementary Tables 3–10

Genes (16): LYZ, PLEK, RPL13, HIF1A, CXCL8, RPL37A, CXCL10, SERPINB2, RPL13A, H2AZ1, SEC31A, TMSB10, SPN, RPS8, RPS12, HOPX
Column: 41591_2020_799_MOESM3_ESM.xlsx-Supplementary_Table_4_P4-Unnamed_19
Caption: known lineage markers and previously published datasets (Extended Data Fig. 1e,f and Supplementary Table **3**)  Supplementary Tables 3–10

Genes (14): MX1, RPS23, RRM2, RPL34, CTSS, RPL11, RPLP1, HLA-DRB5, CSF3R, PDE4D, RPS24, PSME2, RPL27, UBB
Column: 41591_2020_799_MOESM3_ESM.xlsx-Supplementary_Table_4_P4-Unnamed_20
Caption: known lineage markers and previously published datasets (Extended Data Fig. 1e,f and Supplementary Table **3**)  Supplementary Tables 3–10

Genes (15): EZR, RPS14, IFI6, TPT1, RPL38, STMN1, TMSB10, USP15, RPS12, RPLP2, FYB1, PSAP, RPS15A, SLAMF7, LRRC75A
Column: 41591_2020_799_MOESM3_ESM.xlsx-Supplementary_Table_4_P4-Unnamed_21
Caption: known lineage markers and previously published datasets (Extended Data Fig. 1e,f and Supplementary Table **3**)  Supplementary Tables 3–10

Genes (13): GPR183, RSAD2, LIMS1, HMGB2, CST3, MCL1, RPL27, RPS12, RPS20, RPS14, HLA-DQA1, RPS27A, TENT5C
Column: 41591_2020_799_MOESM3_ESM.xlsx-Supplementary_Table_4_P4-Unnamed_22
Caption: known lineage markers and previously published datasets (Extended Data Fig. 1e,f and Supplementary Table **3**)  Supplementary Tables 3–10

Genes (12): IFI30, IFIT2, RPS27, RPL11, PTPRE, HLA-DPB1, C1orf56, RPL13, RPL34, RPS8, RPL30, TUBB
Column: 41591_2020_799_MOESM3_ESM.xlsx-Supplementary_Table_4_P4-Unnamed_23
Caption: known lineage markers and previously published datasets (Extended Data Fig. 1e,f and Supplementary Table **3**)  Supplementary Tables 3–10

Genes (13): IFIT1, H4C3, ACTG1, GADD45B, IL7R, RPS15A, RPS25, FTL, RPS27A, RPL26, KLF6, SLC2A3, FCN1
Column: 41591_2020_799_MOESM3_ESM.xlsx-Supplementary_Table_4_P4-Unnamed_24
Caption: known lineage markers and previously published datasets (Extended Data Fig. 1e,f and Supplementary Table **3**)  Supplementary Tables 3–10

Genes (12): CCL4, IFI30, TUBA1B, RPL27, AIF1, RPS11, ATP2B4, RPLP0, IFI27, RPS18, FOSB, RPL9
Column: 41591_2020_799_MOESM3_ESM.xlsx-Supplementary_Table_4_P4-Unnamed_25
Caption: known lineage markers and previously published datasets (Extended Data Fig. 1e,f and Supplementary Table **3**)  Supplementary Tables 3–10

Genes (10): RPS18, NFKBIA, TMSB10, PLAUR, AIF1, ACTB, RPL9, B2M, RPL27A, RPS29
Column: 41591_2020_799_MOESM3_ESM.xlsx-Supplementary_Table_4_P4-Unnamed_26
Caption: known lineage markers and previously published datasets (Extended Data Fig. 1e,f and Supplementary Table **3**)  Supplementary Tables 3–10

Genes (10): RPL26, IFIT3, HLA-B, RPL34, C5AR1, RPL10, FCER1G, RPL37A, CCT5, RPLP2
Column: 41591_2020_799_MOESM3_ESM.xlsx-Supplementary_Table_4_P4-Unnamed_27
Caption: known lineage markers and previously published datasets (Extended Data Fig. 1e,f and Supplementary Table **3**)  Supplementary Tables 3–10

Genes (11): XAF1, TXN, HSPD1, RPL27A, RPL26, RPL23, AQP9, TPT1, PSAP, RPL38, JCHAIN
Column: 41591_2020_799_MOESM3_ESM.xlsx-Supplementary_Table_4_P4-Unnamed_28
Caption: known lineage markers and previously published datasets (Extended Data Fig. 1e,f and Supplementary Table **3**)  Supplementary Tables 3–10

Genes (10): SRGN, GBP5, LTB, ISG15, RGS2, HSP90AB1, RPL13A, RPL15, EEF1D, COTL1
Column: 41591_2020_799_MOESM3_ESM.xlsx-Supplementary_Table_4_P4-Unnamed_29
Caption: known lineage markers and previously published datasets (Extended Data Fig. 1e,f and Supplementary Table **3**)  Supplementary Tables 3–10

Genes (8): B2M, IFI27L2, RPSA, RPS23, PPIA, PLBD1, RPL13, CUL5
Column: 41591_2020_799_MOESM3_ESM.xlsx-Supplementary_Table_4_P4-Unnamed_30
Caption: known lineage markers and previously published datasets (Extended Data Fig. 1e,f and Supplementary Table **3**)  Supplementary Tables 3–10

Genes (9): RPS27A, ARL14EP, IFI27L1, CYP1B1, PSME2, RPS27, TMSB4X, RPL37A, RPL15
Column: 41591_2020_799_MOESM3_ESM.xlsx-Supplementary_Table_4_P4-Unnamed_31
Caption: known lineage markers and previously published datasets (Extended Data Fig. 1e,f and Supplementary Table **3**)  Supplementary Tables 3–10

Genes (9): RPL3, CANX, RPS11, SEC61G, RPS18, FCGR3A, ANKRD22, RPLP1, LMNA
Column: 41591_2020_799_MOESM3_ESM.xlsx-Supplementary_Table_4_P4-Unnamed_32
Caption: known lineage markers and previously published datasets (Extended Data Fig. 1e,f and Supplementary Table **3**)  Supplementary Tables 3–10

Genes (8): S100A4, IL7R, GPR183, RPL12, OSTC, TSPO, RPS18, DUSP6
Column: 41591_2020_799_MOESM3_ESM.xlsx-Supplementary_Table_4_P4-Unnamed_33
Caption: known lineage markers and previously published datasets (Extended Data Fig. 1e,f and Supplementary Table **3**)  Supplementary Tables 3–10

Genes (6): S100A6, CD3D, YBX1, EMP1, RPL41, RPS27
Column: 41591_2020_799_MOESM3_ESM.xlsx-Supplementary_Table_4_P4-Unnamed_34
Caption: known lineage markers and previously published datasets (Extended Data Fig. 1e,f and Supplementary Table **3**)  Supplementary Tables 3–10

Genes (7): SYNE2, FYB1, AIM2, RNASE1, CALR, RPS19, RPL18A
Column: 41591_2020_799_MOESM3_ESM.xlsx-Supplementary_Table_4_P4-Unnamed_35
Caption: known lineage markers and previously published datasets (Extended Data Fig. 1e,f and Supplementary Table **3**)  Supplementary Tables 3–10

Genes (5): IL32, RPL32, CTSS, NPM1, ID2
Column: 41591_2020_799_MOESM3_ESM.xlsx-Supplementary_Table_4_P4-Unnamed_36
Caption: known lineage markers and previously published datasets (Extended Data Fig. 1e,f and Supplementary Table **3**)  Supplementary Tables 3–10

Genes (5): RPL22L1, IFI27, RPL12, RPL18A, CCL5
Column: 41591_2020_799_MOESM3_ESM.xlsx-Supplementary_Table_4_P4-Unnamed_37
Caption: known lineage markers and previously published datasets (Extended Data Fig. 1e,f and Supplementary Table **3**)  Supplementary Tables 3–10

Genes (5): ETS1, PPIB, RPL37A, RPL17, MAFB
Column: 41591_2020_799_MOESM3_ESM.xlsx-Supplementary_Table_4_P4-Unnamed_38
Caption: known lineage markers and previously published datasets (Extended Data Fig. 1e,f and Supplementary Table **3**)  Supplementary Tables 3–10

Genes (5): RPL10, RPL7, TCF7L2, CD2, NDUFB9
Column: 41591_2020_799_MOESM3_ESM.xlsx-Supplementary_Table_4_P4-Unnamed_39
Caption: known lineage markers and previously published datasets (Extended Data Fig. 1e,f and Supplementary Table **3**)  Supplementary Tables 3–10

Genes (26): S100A9, MT-CO3, JUN, IFIT1, B2M, RPL13, HLA-E, RPS23, MT-CO1, MT-ATP6, RPS18, MX1, ISG15, ITGB1, CD69, IL7R, RPL15, FOSB, JUNB, CXCR4, IFITM2, MT-ND4, RPLP1, FOS, IFITM3, SCIMP
Column: 41591_2020_799_MOESM3_ESM.xlsx-Supplementary_Table_6-Unnamed_1
Caption: known lineage markers and previously published datasets (Extended Data Fig. 1e,f and Supplementary Table **3**)  Supplementary Tables 3–10

Genes (23): EIF2AK2, RPL35A, CXCL1, RPS2, AIF1, ISG15, EMP3, S100A8, JUN, YPEL5, MT-CO2, IER3, IFI44L, RPS6, CALHM6, DUSP1, RPS15A, FOS, TPT1, S100A4, MT-CO1, ANXA1, TNFAIP3
Column: 41591_2020_799_MOESM3_ESM.xlsx-Supplementary_Table_6-Unnamed_2
Caption: known lineage markers and previously published datasets (Extended Data Fig. 1e,f and Supplementary Table **3**)  Supplementary Tables 3–10

Genes (24): CCL3, ZFP36L2, CD52, AHNAK, RPL13, TNFSF10, TPT1, FCN1, RPL9, AIF1, FOS, CALM2, MNDA, XAF1, GZMK, RSAD2, HLA-DQA2, RPL13A, FYB1, APOBEC3A, JUNB, RPL18, NAMPT, MT-CYB
Column: 41591_2020_799_MOESM3_ESM.xlsx-Supplementary_Table_6-Unnamed_3
Caption: known lineage markers and previously published datasets (Extended Data Fig. 1e,f and Supplementary Table **3**)  Supplementary Tables 3–10

Genes (28): CD96, CD83, CXCL8, DUSP2, IFITM1, LYZ, MT-CO1, DUSP1, B2M, RPS14, SYNE2, RPLP1, RPS18, CD300E, RPS23, IFITM3, IL32, IL1RN, IFI6, NFKBIA, RPS25, TNFAIP3, LY6E, RPS9, RPL19, IFI44L, POU2F2, MT-CO3
Column: 41591_2020_799_MOESM3_ESM.xlsx-Supplementary_Table_6-Unnamed_4
Caption: known lineage markers and previously published datasets (Extended Data Fig. 1e,f and Supplementary Table **3**)  Supplementary Tables 3–10

Genes (27): JUNB, NFKBIA, RIPK2, RPS15A, RPS14, CD69, ZEB2, RPLP2, IFI6, MT-ND4, IFIT3, CFD, IFI30, XAF1, STXBP5, HLA-B, MT-ND5, KLF6, MX1, FOSB, SERPINA1, RPS4X, CD2, RPS12, NR4A2, MT-CO3, RPL27A
Column: 41591_2020_799_MOESM3_ESM.xlsx-Supplementary_Table_6-Unnamed_5
Caption: known lineage markers and previously published datasets (Extended Data Fig. 1e,f and Supplementary Table **3**)  Supplementary Tables 3–10

Genes (29): RPL13A, PLAC8, RPS21, BTG1, CST3, MT-CO3, NFKBIA, MX1, IFIT3, SRGN, MT-ND4, RPS12, SEC61B, MT-CO2, CXCR4, MAF, IFI6, IL32, RPL34, RPS20, SERPINB2, TPT1, TMSB4X, DUSP6, PIK3R1, S100A6, RPL14, MT-ATP6, DDX3X
Column: 41591_2020_799_MOESM3_ESM.xlsx-Supplementary_Table_6-Unnamed_6
Caption: known lineage markers and previously published datasets (Extended Data Fig. 1e,f and Supplementary Table **3**)  Supplementary Tables 3–10

Genes (28): YPEL5, MT-ATP6, FGL2, PPP1R15A, ZFP36, IFI44L, RPS27A, ZFP36L2, TMSB4X, CD19, RPS12, TYROBP, CD83, FTL, SOD2, MT-ND2, RPL32, FOS, RPL38, IFI44, XAF1, MT-CO1, SAMD9L, RPS8, MT-ND3, IFIT3, KLRB1, RPL37
Column: 41591_2020_799_MOESM3_ESM.xlsx-Supplementary_Table_6-Unnamed_7
Caption: known lineage markers and previously published datasets (Extended Data Fig. 1e,f and Supplementary Table **3**)  Supplementary Tables 3–10

Genes (26): RPL6, RPL31, RPS12, XAF1, RPS6, ZNF331, ZFP36, CD3D, RPL32, RPLP2, STK17B, ATF3, STAT1, LGALS1, CD2, SMIM14, EIF2AK2, LILRA5, NFKBIZ, RPL23, JUN, SGK1, MT-CO2, FCER1G, IFITM1, WARS1
Column: 41591_2020_799_MOESM3_ESM.xlsx-Supplementary_Table_6-Unnamed_8
Caption: known lineage markers and previously published datasets (Extended Data Fig. 1e,f and Supplementary Table **3**)  Supplementary Tables 3–10

Genes (30): GRB2, MT-ND4, RPL21, RPL10A, PTPRCAP, THBS1, MT-ND1, RPL13A, IFIT3, CD3G, RPS11, IFI27, RPL30, RPS27A, MT-CYB, NLRP3, ANXA2, HNRNPH1, LIMS1, TUBA1A, ZFP36, MAFB, TCF7L2, MT-ND5, IFITM1, ISG15, NFKBIA, TSC22D3, IFI44L, MT-ND2
Column: 41591_2020_799_MOESM3_ESM.xlsx-Supplementary_Table_6-Unnamed_9
Caption: known lineage markers and previously published datasets (Extended Data Fig. 1e,f and Supplementary Table **3**)  Supplementary Tables 3–10

Genes (31): PLAUR, MT-CO2, EIF2AK2, NCOR2, PABPC1, NPC2, EIF1, RPLP0, RPS27A, FOS, RPLP2, OAZ1, MT-ND5, JUN, GBP1, LRRC25, RPL34, RPL31, KLF6, IFI6, MT-ND3, MT-CO3, CLEC7A, IRF7, RPS19, B2M, SRGN, RPL37, MT-CO1, NKTR, S100A10
Column: 41591_2020_799_MOESM3_ESM.xlsx-Supplementary_Table_6-Unnamed_10
Caption: known lineage markers and previously published datasets (Extended Data Fig. 1e,f and Supplementary Table **3**)  Supplementary Tables 3–10

Genes (29): LTB, CCL3L1, OPTN, MT-ND4, IFI16, S100A11, TNFAIP3, DUSP1, NR4A2, MT-ND1, EPSTI1, RPS3, MT-ND2, IFI6, ISG20, RPL4, MT-CO2, RPS8, SLC11A1, PPP1R15A, PLEK, MT-ND4L, APOBEC3B, CPVL, RPS3A, RPL35A, PSAP, MX2, RPS27A
Column: 41591_2020_799_MOESM3_ESM.xlsx-Supplementary_Table_6-Unnamed_11
Caption: known lineage markers and previously published datasets (Extended Data Fig. 1e,f and Supplementary Table **3**)  Supplementary Tables 3–10

Genes (21): ARPC5, SAMD9, EIF1, LY6E, SH3BGRL3, MT-CO2, RPL34, RGS1, CCL4, RPS27, RPLP1, RPS16, LST1, RPS14, RPLP0, CFD, SAMSN1, MT-ND2, PLAC8, RPL7A, IFITM1
Column: 41591_2020_799_MOESM3_ESM.xlsx-Supplementary_Table_6-Unnamed_12
Caption: known lineage markers and previously published datasets (Extended Data Fig. 1e,f and Supplementary Table **3**)  Supplementary Tables 3–10

Genes (17): LY6E, RPL37A, NAP1L1, RPS21, KLF6, IFIT2, RPL34, IER2, JUNB, RPL11, RPL30, MT-ND1, CSF1R, ANXA5, COTL1, STAT1, MT-CYB
Column: 41591_2020_799_MOESM3_ESM.xlsx-Supplementary_Table_6-Unnamed_13
Caption: known lineage markers and previously published datasets (Extended Data Fig. 1e,f and Supplementary Table **3**)  Supplementary Tables 3–10

Genes (19): MT-ND1, RPS7, CAPN2, RPS13, IFIT1, STAT1, RPL9, IFI44, RPL26, TSPAN3, KLF6, SAMD9L, RPL27A, RPS15A, DUSP1, EZR, RGS18, DUSP2, MT-CYB
Column: 41591_2020_799_MOESM3_ESM.xlsx-Supplementary_Table_6-Unnamed_14
Caption: known lineage markers and previously published datasets (Extended Data Fig. 1e,f and Supplementary Table **3**)  Supplementary Tables 3–10

Genes (18): TMSB10, BCL2A1, TYMP, PELI1, PARP9, TPT1, RPL31, ACTB, RPL32, RPS3, IFIT2, ARPC2, PPP1R15A, RPS24, MT-ATP6, MAFF, GBP1, RPS14
Column: 41591_2020_799_MOESM3_ESM.xlsx-Supplementary_Table_6-Unnamed_15
Caption: known lineage markers and previously published datasets (Extended Data Fig. 1e,f and Supplementary Table **3**)  Supplementary Tables 3–10

Genes (15): SGK1, IFI16, RPS4X, RPL35A, CD52, IFIT1, RPL37, EIF1, LCP1, ZFP36, IRF7, RPL11, MX1, RPL3, RACK1
Column: 41591_2020_799_MOESM3_ESM.xlsx-Supplementary_Table_6-Unnamed_16
Caption: known lineage markers and previously published datasets (Extended Data Fig. 1e,f and Supplementary Table **3**)  Supplementary Tables 3–10

Genes (15): EPSTI1, RPS13, PSAP, RPL4, RPL3, IFI16, RPL15, RPS18, TMSB10, IFIT1, RSAD2, CD83, RPS21, RPL27A, PPP1R15A
Column: 41591_2020_799_MOESM3_ESM.xlsx-Supplementary_Table_6-Unnamed_17
Caption: known lineage markers and previously published datasets (Extended Data Fig. 1e,f and Supplementary Table **3**)  Supplementary Tables 3–10

Genes (15): RGS2, RPL35A, EEF1B2, RPL10, TXN, PDE4B, RPL4, OAS1, EPSTI1, APOL6, PPP1R15A, RPL14, RPS15A, RPS11, EIF2AK2
Column: 41591_2020_799_MOESM3_ESM.xlsx-Supplementary_Table_6-Unnamed_18
Caption: known lineage markers and previously published datasets (Extended Data Fig. 1e,f and Supplementary Table **3**)  Supplementary Tables 3–10

Genes (15): RPL11, RPL13A, TNFSF10, TAGLN2, RPL27, SAMD9, RPS13, GPR183, RSAD2, RPLP0, RPLP1, S100A8, NFKBIZ, RPS18, ARPC1B
Column: 41591_2020_799_MOESM3_ESM.xlsx-Supplementary_Table_6-Unnamed_19
Caption: known lineage markers and previously published datasets (Extended Data Fig. 1e,f and Supplementary Table **3**)  Supplementary Tables 3–10

Genes (13): IRAG2, APOBEC3A, RPS25, PTGS2, RPS27A, IFIT1, ZNF331, HLA-DRB5, OAS2, RPS29, RPL19, PFN1, RPL4
Column: 41591_2020_799_MOESM3_ESM.xlsx-Supplementary_Table_6-Unnamed_20
Caption: known lineage markers and previously published datasets (Extended Data Fig. 1e,f and Supplementary Table **3**)  Supplementary Tables 3–10

Genes (12): FTH1, RPL31, RPL26, RPS29, DAPP1, RPL5, RPS15A, ACTG1, SAMD9L, CXCL2, RSAD2, IRF7
Column: 41591_2020_799_MOESM3_ESM.xlsx-Supplementary_Table_6-Unnamed_21
Caption: known lineage markers and previously published datasets (Extended Data Fig. 1e,f and Supplementary Table **3**)  Supplementary Tables 3–10

Genes (12): EPSTI1, RPL3, RPL32, RPS3, HLA-C, IER3, PTGS2, IFITM3, HLA-DPB1, TYMP, RPL8, RPS19
Column: 41591_2020_799_MOESM3_ESM.xlsx-Supplementary_Table_6-Unnamed_22
Caption: known lineage markers and previously published datasets (Extended Data Fig. 1e,f and Supplementary Table **3**)  Supplementary Tables 3–10

Genes (12): RPL18, RPL3, RPS25, ARPC1B, SAMD9, RSAD2, CDKN1A, FGR, RPL5, EEF1A1, THBS1, RPL23A
Column: 41591_2020_799_MOESM3_ESM.xlsx-Supplementary_Table_6-Unnamed_23
Caption: known lineage markers and previously published datasets (Extended Data Fig. 1e,f and Supplementary Table **3**)  Supplementary Tables 3–10

Genes (12): RPS8, CD48, MX2, TPT1, RPL37, MT2A, EIF1, RPS13, S100A9, SRGN, RPL34, RPS2
Column: 41591_2020_799_MOESM3_ESM.xlsx-Supplementary_Table_6-Unnamed_24
Caption: known lineage markers and previously published datasets (Extended Data Fig. 1e,f and Supplementary Table **3**)  Supplementary Tables 3–10

Genes (13): RPL15, TNFRSF1B, RPS20, RPS15A, RPS19, HERC5, PSME2, RPS13, CXCL3, RPL38, RPL35A, SLFN5, TNFAIP3
Column: 41591_2020_799_MOESM3_ESM.xlsx-Supplementary_Table_6-Unnamed_25
Caption: known lineage markers and previously published datasets (Extended Data Fig. 1e,f and Supplementary Table **3**)  Supplementary Tables 3–10

Genes (12): SAMD9L, RPL31, RPS12, FOSB, HLA-DPA1, RPS5, ISG20, STAT1, CCL3, RPL23, RPL30, RPS16
Column: 41591_2020_799_MOESM3_ESM.xlsx-Supplementary_Table_6-Unnamed_26
Caption: known lineage markers and previously published datasets (Extended Data Fig. 1e,f and Supplementary Table **3**)  Supplementary Tables 3–10

Genes (10): PLAUR, RPS3, RPL19, ISG20, CD52, RPS16, EREG, RPL32, RPL13A, UBE2L6
Column: 41591_2020_799_MOESM3_ESM.xlsx-Supplementary_Table_6-Unnamed_27
Caption: known lineage markers and previously published datasets (Extended Data Fig. 1e,f and Supplementary Table **3**)  Supplementary Tables 3–10

Genes (12): RPS4X, NR4A2, LAP3, EEF1A1, FCRL3, OAS1, RPS21, RPLP0, RPL15, RPL13, TNFAIP3, RPS25
Column: 41591_2020_799_MOESM3_ESM.xlsx-Supplementary_Table_6-Unnamed_28
Caption: known lineage markers and previously published datasets (Extended Data Fig. 1e,f and Supplementary Table **3**)  Supplementary Tables 3–10

Genes (12): ZFP36, RPL31, PSME2, RPL19, RPS25, RPL27A, SOD2, RPL37A, RPS23, GIMAP4, SYK, LDHB
Column: 41591_2020_799_MOESM3_ESM.xlsx-Supplementary_Table_6-Unnamed_29
Caption: known lineage markers and previously published datasets (Extended Data Fig. 1e,f and Supplementary Table **3**)  Supplementary Tables 3–10

Genes (12): B2M, HINT1, CXCL2, RPL11, APOBEC3B, RPS18, G0S2, RPS23, RPS16, RPL27, BST2, RPS21
Column: 41591_2020_799_MOESM3_ESM.xlsx-Supplementary_Table_6-Unnamed_30
Caption: known lineage markers and previously published datasets (Extended Data Fig. 1e,f and Supplementary Table **3**)  Supplementary Tables 3–10

Genes (10): RPS23, RPS3, RPS5, RPL30, RPS18, TIPARP, NFKBIA, RPL26, TMSB10, CXCL10
Column: 41591_2020_799_MOESM3_ESM.xlsx-Supplementary_Table_6-Unnamed_31
Caption: known lineage markers and previously published datasets (Extended Data Fig. 1e,f and Supplementary Table **3**)  Supplementary Tables 3–10

Genes (12): RPS8, RPL5, RPL11, RPL27A, MARCKS, EREG, RPL10A, FTH1, HLA-DRB1, RPL27, PSMA4, RPS19
Column: 41591_2020_799_MOESM3_ESM.xlsx-Supplementary_Table_6-Unnamed_32
Caption: known lineage markers and previously published datasets (Extended Data Fig. 1e,f and Supplementary Table **3**)  Supplementary Tables 3–10

Genes (12): RACK1, RPLP0, RPL4, RPLP1, OAS1, SERPING1, RPL35A, ITGAX, RPL32, G0S2, IL1B, RPL27A
Column: 41591_2020_799_MOESM3_ESM.xlsx-Supplementary_Table_6-Unnamed_33
Caption: known lineage markers and previously published datasets (Extended Data Fig. 1e,f and Supplementary Table **3**)  Supplementary Tables 3–10

Genes (12): EEF1B2, RPL11, RPS24, NMI, RPL18A, RPS8, RPS16, IL1B, RPS14, CCNL1, NT5C3A, FCRL5
Column: 41591_2020_799_MOESM3_ESM.xlsx-Supplementary_Table_6-Unnamed_34
Caption: known lineage markers and previously published datasets (Extended Data Fig. 1e,f and Supplementary Table **3**)  Supplementary Tables 3–10

Genes (12): EEF1B2, RPS28, RPS8, C1QBP, TNFSF13B, RILPL2, HLA-DRA, CXCL8, RPL41, RPL14, RPL9, HERC5
Column: 41591_2020_799_MOESM3_ESM.xlsx-Supplementary_Table_6-Unnamed_35
Caption: known lineage markers and previously published datasets (Extended Data Fig. 1e,f and Supplementary Table **3**)  Supplementary Tables 3–10

Genes (12): RPS6, HBEGF, IFI44, ATP5MC3, EEF1B2, RPL24, RPL10, IFI30, RPL34, NFKBIZ, RPL35, PLSCR1
Column: 41591_2020_799_MOESM3_ESM.xlsx-Supplementary_Table_6-Unnamed_36
Caption: known lineage markers and previously published datasets (Extended Data Fig. 1e,f and Supplementary Table **3**)  Supplementary Tables 3–10

Genes (10): IFIH1, RPS14, TMSB4X, EEF1A1, CHCHD2, RPS27A, RPL18, PLEK, RPS4X, MYL12A
Column: 41591_2020_799_MOESM3_ESM.xlsx-Supplementary_Table_6-Unnamed_37
Caption: known lineage markers and previously published datasets (Extended Data Fig. 1e,f and Supplementary Table **3**)  Supplementary Tables 3–10

Genes (12): CIB1, JUN, LAP3, RPS7, RPL26, RPS20, KLF6, IFITM2, EEF1A1, RPL34, SNRPD2, RPL30
Column: 41591_2020_799_MOESM3_ESM.xlsx-Supplementary_Table_6-Unnamed_38
Caption: known lineage markers and previously published datasets (Extended Data Fig. 1e,f and Supplementary Table **3**)  Supplementary Tables 3–10

Genes (11): OAS2, IER2, RPL13, RPS4X, RPL23A, CD74, RPS2, RPS12, NPM1, RPL12, SSB
Column: 41591_2020_799_MOESM3_ESM.xlsx-Supplementary_Table_6-Unnamed_39
Caption: known lineage markers and previously published datasets (Extended Data Fig. 1e,f and Supplementary Table **3**)  Supplementary Tables 3–10

Genes (11): RPL10, MS4A1, RPL26, RPL27, RPS9, RPS4X, BCL2A1, HERC5, SLC25A5, EEF1B2, IFI35
Column: 41591_2020_799_MOESM3_ESM.xlsx-Supplementary_Table_6-Unnamed_40
Caption: known lineage markers and previously published datasets (Extended Data Fig. 1e,f and Supplementary Table **3**)  Supplementary Tables 3–10

Genes (11): RABGAP1L, RPL10, FOSL2, CD79A, RPS15A, RPL12, RPL27, RPL9, BTF3, EIF2AK2, RPL3
Column: 41591_2020_799_MOESM3_ESM.xlsx-Supplementary_Table_6-Unnamed_41
Caption: known lineage markers and previously published datasets (Extended Data Fig. 1e,f and Supplementary Table **3**)  Supplementary Tables 3–10

Genes (11): RPL28, RPS28, RPS9, SRGN, RPS7, MX2, KLF4, RPS25, RPL23A, PARP9, RPS6
Column: 41591_2020_799_MOESM3_ESM.xlsx-Supplementary_Table_6-Unnamed_42
Caption: known lineage markers and previously published datasets (Extended Data Fig. 1e,f and Supplementary Table **3**)  Supplementary Tables 3–10

Genes (11): IFI44, RPS6, RPS23, STAT2, SERF2, RPL8, RPS9, RPS15, RPL35, RPL41, ASAH1
Column: 41591_2020_799_MOESM3_ESM.xlsx-Supplementary_Table_6-Unnamed_43
Caption: known lineage markers and previously published datasets (Extended Data Fig. 1e,f and Supplementary Table **3**)  Supplementary Tables 3–10

Genes (10): RPS16, RPL35A, RPL18, RPL27, FGL2, FAU, SAT1, RPS15, RIPK2, SUB1
Column: 41591_2020_799_MOESM3_ESM.xlsx-Supplementary_Table_6-Unnamed_44
Caption: known lineage markers and previously published datasets (Extended Data Fig. 1e,f and Supplementary Table **3**)  Supplementary Tables 3–10

Genes (11): ANKRD22, RPS13, RPL21, PARP14, RPS5, RPL15, RPL14, RPL8, ACTG1, DUSP2, CD8B
Column: 41591_2020_799_MOESM3_ESM.xlsx-Supplementary_Table_6-Unnamed_45
Caption: known lineage markers and previously published datasets (Extended Data Fig. 1e,f and Supplementary Table **3**)  Supplementary Tables 3–10

Genes (11): RPL35, RPL15, GBP1, RPL38, RPL31, RPL30, PPIA, RPS15, KLF2, ACTB, TMEM123
Column: 41591_2020_799_MOESM3_ESM.xlsx-Supplementary_Table_6-Unnamed_46
Caption: known lineage markers and previously published datasets (Extended Data Fig. 1e,f and Supplementary Table **3**)  Supplementary Tables 3–10

Genes (9): RPL19, FAU, RPLP2, RPL15, RPL9, DEK, RPL37A, EIF3E, RIGI
Column: 41591_2020_799_MOESM3_ESM.xlsx-Supplementary_Table_6-Unnamed_47
Caption: known lineage markers and previously published datasets (Extended Data Fig. 1e,f and Supplementary Table **3**)  Supplementary Tables 3–10

Genes (8): RPL3, RPL9, RPS7, RPS2, RPS12, STXBP5, RPLP2, PLEK
Column: 41591_2020_799_MOESM3_ESM.xlsx-Supplementary_Table_6-Unnamed_48
Caption: known lineage markers and previously published datasets (Extended Data Fig. 1e,f and Supplementary Table **3**)  Supplementary Tables 3–10

Genes (8): RPL18A, RPS27A, RPL13, PLSCR1, LTB, RPL41, RPLP1, STXBP5
Column: 41591_2020_799_MOESM3_ESM.xlsx-Supplementary_Table_6-Unnamed_49
Caption: known lineage markers and previously published datasets (Extended Data Fig. 1e,f and Supplementary Table **3**)  Supplementary Tables 3–10

Genes (8): RPS5, RPL18, RPLP2, TXNIP, RPL23A, RPL21, RPL18A, RPL36
Column: 41591_2020_799_MOESM3_ESM.xlsx-Supplementary_Table_6-Unnamed_50
Caption: known lineage markers and previously published datasets (Extended Data Fig. 1e,f and Supplementary Table **3**)  Supplementary Tables 3–10

Paper: PMC7237067 (part 3 of 4)
